Paper: PMC5510182 (part 2 of 2)
Source: Rummagene, which extracts columns of genes from supplementary tables. Genes are given as human symbols even where the study used another organism, and not in the table's order.

Column: ncomms16022-s3.xlsx-COAD_sig_csv-symbol
Caption: Supplementary Data 2
Genes (1959): AADACL2, ABCA10, ABCA12, ABCA6, ABCA8, ABCA9, ABCB1, ABCB11, ABCB5, ABCD2, ABCG2, ABHD3, ABI3BP, ACAA2, ACACB, ACADS, ACAN, ACBD7, ACKR1, ACOX1, ACSF2, ACSL6, ACSM5, ACTG2, ACVRL1, ADAM12, ADAM33, ADAMDEC1, ADAMTS1, ADAMTS12, ADAMTS2, ADAMTS6, ADAMTS8, ADAMTSL1, ADAMTSL2, ADAMTSL3, ADAT2, ADCY2, ADCY5, ADCY9, ADGRB3, ADGRG7, ADGRL3, ADH1A, ADH1B, ADH1C, ADHFE1, ADORA3, ADRA2A, ADRB2, ADTRP, AFF3, AGT, AGTR1, AHCYL2, AJUBA, AKAP19, AKAP5, AKAP6, AKR1B10, AKR1E2, ALDH3B2, ALDH4A1, ALKAL1, ALKAL2, ALPI, ALPK3, AMH, AMN, AMPD1, ANGPT2, ANGPTL1, ANGPTL7, ANK2, ANK3, ANKRD13B, ANKRD35, ANKRD40CL, ANKS1B, ANLN, ANO5, ANOS1, ANPEP, ANXA3, ANXA9, AOC3, AOX1, AP1S3, APLN, APOBEC3A, APOBEC3B, APOBR, APOC2, APPL2, AQP11, AQP5, AQP7, AQP8, AQP9, AREG, ARHGAP15, ARHGAP20, ARHGAP44, ARHGEF25, ARHGEF26, ARHGEF37, ARID3A, ARL14, ARL4D, ARMCX1, ARRDC4, ASAP3, ASB2, ASB5, ASB9, ASCL2, ASGR1, ASIC1, ASPA, ASPG, ASPHD1, ASTN1, ASXL3, ATAD2, ATAD3C, ATG9B, ATP11A, ATP13A4, ATP1A2, ATP1B2, ATP2A3, ATP2B4, ATP6V0D2, ATP6V1C2, ATP6V1G2, ATP8B1, ATRNL1, AUNIP, AURKA, AXIN2, AZGP1, B3GALT1, B3GALT4, B3GALT5, B3GNT6, B3GNT7, B3GNT8, B4GALNT2, B4GALNT4, BAALC, BAMBI, BARX2, BCAR3, BCAS1, BCHE, BCL2, BDKRB1, BEND4, BEND5, BEST2, BEST4, BEX1, BEX4, BFSP1, BGN, BHMT2, BICD1, BIRC7, BLK, BMAL2, BMP2, BMP3, BMP4, BMP5, BMP6, BMP7, BMX, BOP1, BRCA2, BRINP3, BRSK2, BTBD16, BTK, BTLA, BTNL3, BTNL8, C11orf86, C14orf132, C14orf180, C16orf89, C1QA, C1QC, C1QL1, C1QTNF12, C1QTNF2, C1QTNF7, C1orf115, C1orf210, C2CD4A, C5orf34, C5orf46, C6orf15, C7, CA1, CA12, CA14, CA2, CA4, CA7, CA9, CACNA2D1, CACNB2, CACNG4, CADM2, CADM3, CADPS, CALB2, CALY, CAND2, CAP2, CAPN13, CAPN5, CAPN9, CARD14, CARMIL3, CASP5, CASP7, CASQ2, CASR, CAV1, CAVIN2, CBARP, CBLN2, CBX2, CBX4, CBX7, CBX8, CBY2, CCBE1, CCDC150, CCDC152, CCDC198, CCDC68, CCDC69, CCDC78, CCL11, CCL13, CCL14, CCL19, CCL20, CCL21, CCL23, CCL24, CCL28, CCL8, CCN4, CCN5, CCN6, CCND1, CCNJL, CCNO, CCNP, CCR10, CCR2, CD101, CD160, CD163L1, CD177, CD180, CD19, CD1C, CD1D, CD200R1, CD209, CD22, CD27, CD33, CD36, CD48, CD79A, CD79B, CDC14A, CDC25B, CDC45, CDC6, CDCA7, CDH11, CDH19, CDH23, CDH3, CDHR2, CDHR5, CDK1, CDKL1, CDKL2, CDKN2A, CDKN2B, CEACAM1, CEACAM3, CEACAM7, CEL, CELSR1, CELSR3, CEMIP, CEND1, CENPE, CENPF, CENPI, CEP55, CEP72, CES2, CES3, CFAP20DC, CFAP251, CFAP263, CFAP45, CFAP92, CFD, CFL2, CFP, CGREF1, CHAC1, CHAD, CHAT, CHGA, CHI3L1, CHI3L2, CHL1, CHODL, CHP2, CHPF, CHRDL1, CHRM2, CHRNA1, CHRNA3, CHST4, CHST5, CHSY3, CHTF18, CIBAR1, CILP, CILP2, CIMAP2, CIMIP2C, CITED1, CITED2, CKAP2, CKAP2L, CKB, CKMT2, CLC, CLCA1, CLCA4, CLCN2, CLCN4, CLDN1, CLDN11, CLDN14, CLDN2, CLDN23, CLDN5, CLDN8, CLDN9, CLEC10A, CLEC17A, CLEC3B, CLEC4G, CLEC5A, CLEC9A, CLIC5, CLIP3, CLIP4, CLMP, CLU, CMA1, CMBL, CMSS1, CMTM5, CNGA1, CNGB1, CNIH3, CNN1, CNNM2, CNNM4, CNR1, CNTFR, CNTN1, CNTN2, CNTN3, CNTN4, CNTNAP3, COCH, COL10A1, COL11A1, COL12A1, COL1A1, COL1A2, COL21A1, COL22A1, COL27A1, COL28A1, COL3A1, COL4A6, COL5A1, COL5A2, COL5A3, COL6A5, COL7A1, COL8A1, COL9A3, COLEC11, COLEC12, COMP, CORIN, CORO2B, COX7A1, COXFA4L3, CPA3, CPEB1, CPED1, CPLX1, CPM, CPN1, CPNE1, CPNE5, CPNE7, CPNE8, CPXM1, CPXM2, CR1, CR2, CRACD, CRIPTO, CRIPTO3, CRTAC1, CRYAB, CSE1L, CSF2, CSMD2, CSRP1, CST1, CST2, CST4, CTHRC1, CTNND2, CTSG, CTSV, CTTNBP2, CWH43, CX3CR1, CXCL1, CXCL11, CXCL12, CXCL13, CXCL17, CXCL2, CXCL3, CXCL5, CXCL6, CXCL8, CXCR5, CYBRD1, CYP21A2, CYP27B1, CYP2C18, CYP2D7, CYP2W1, CYP4B1, CYP4F12, CYP4X1, CYS1, CYSLTR1, DAAM2, DACH1, DACT3, DAND5, DAO, DBNDD1, DCANP1, DCDC2, DCLK1, DCN, DCSTAMP, DDIAS, DDIT4, DDN, DDR2, DDX60, DEFB1, DES, DGAT2, DHRS11, DHRS7C, DHRS9, DIAPH3, DIO2, DIRAS1, DISP2, DKC1, DKK4, DLG2, DLX4, DLX6, DMBX1, DMD, DMKN, DMRTA1, DMRTA2, DNAAF11, DNAAF3, DNAAF4, DNAAF9, DNAH14, DNAH2, DNAH5, DNAI4, DNAJB5, DNAJC28, DNASE1L2, DNASE1L3, DNER, DNMT3B, DOK7, DPEP1, DPEP2, DPF3, DPP10, DPP6, DPT, DPYD, DRD2, DSC2, DSC3, DSCAML1, DSCC1, DSG3, DSG4, DUSP14, DUSP15, DUSP26, DUSP4, DYNC1I1, E2F1, E2F5, E2F7, EBI3, ECRG4, ECT2, EDAR, EDIL3, EDN2, EDN3, EDNRA, EFHC2, EFNA3, EGFL6, EIF4E3, ELANE, ELAVL3, ELAVL4, ELF5, EME1, EMILIN3, EML1, EMP1, EN2, ENC1, ENDOD1, ENHO, ENPP6, ENTPD3, ENTPD5, ENTPD8, ENTREP1, ENTREP2, EPB41L3, EPHA6, EPHB1, EPHB3, EPHX2, EPHX4, EPOP, EPYC, ERCC6L, EREG, ERP27, ESM1, ETFDH, ETHE1, ETV4, EVA1A, EVPL, EVX1, EXO1, EYA2, F13A1, F2RL2, F7, FABP1, FABP2, FADS1, FADS2, FAM107A, FAM135B, FAM13C, FAM151A, FAM163A, FAM180B, FAM241B, FAM89A, FANCB, FAP, FBLN1, FBXL22, FBXO41, FCER1A, FCGBP, FCMR, FCN1, FCRL2, FCRL3, FCRL4, FCRL5, FCRLA, FER1L6, FEV, FEZF1, FGF18, FGF20, FGFBP2, FGFR2, FGFRL1, FGL2, FHL1, FHL5, FILIP1, FJX1, FKBP10, FKBP1B, FLNA, FLNC, FLVCR2, FMN2, FMO4, FMO5, FNBP1, FOLR1, FOLR2, FOSL1, FOXD1, FOXD3, FOXF2, FOXP2, FOXQ1, FOXS1, FRMD1, FRMD3, FRMD5, FRMPD4, FSCN1, FUCA1, FUT1, FXYD1, FXYD3, FXYD5, FXYD6, FZD3, GABRD, GABRE, GAD1, GALNT15, GALNT16, GALNT17, GALNT6, GAP43, GAPT, GAS2, GATA4, GBA3, GBX2, GCG, GCNT2, GCNT3, GCNT4, GCSAML, GDF15, GDPD2, GDPD3, GDPD5, GFI1B, GFRA1, GFRA2, GFRA3, GGT6, GGTA1, GHR, GIMAP1, GIMAP5, GIMAP6, GIMAP7, GIMAP8, GINS1, GJB4, GJB5, GLDN, GLIPR2, GLP2R, GLS2, GLTP, GLYATL1, GNA11, GNAO1, GNG13, GNG2, GNG3, GNG4, GNG7, GOLGA7B, GOLGA8B, GPA33, GPC2, GPD1L, GPER1, GPIHBP1, GPM6A, GPM6B, GPR143, GPR15, GPR15LG, GPR18, GPR3, GPR34, GPR37L1, GPR82, GPRIN2, GPT, GPT2, GPX3, GRAMD1A, GRAMD1C, GRAMD2A, GRAMD2B, GREM2, GRHL1, GRHL3, GRIA3, GRIA4, GRIK1, GRIK3, GRIK5, GRIN2A, GRIN2B, GRIN2D, GRIN3A, GRM8, GRP, GSDMA, GSN, GSTM5, GTF2IRD1, GTF3A, GUCA2A, GUCA2B, GYPC, GZMA, GZMB, GZMM, H1-2, HABP2, HAGHL, HAND1, HAND2, HAPLN1, HAPLN3, HBA1, HBA2, HBB, HCAR1, HDAC9, HDC, HECW2, HELLS, HEPACAM2, HES6, HHIP, HHLA2, HIF3A, HIGD1A, HILPDA, HJURP, HLF, HMGCLL1, HMGCS2, HMOX1, HOGA1, HOMER1, HOXB13, HOXB8, HOXC11, HOXD1, HPGD, HPGDS, HPSE2, HRCT1, HROB, HS3ST6, HS6ST2, HSD11B2, HSD17B2, HSD3B2, HSF4, HSPA2, HSPA4L, HSPB3, HSPB6, HSPB7, HSPB8, HSPH1, HTR1D, HTR3A, HTR3E, HTR4, HTR7, IBSP, IER5L, IFT56, IGF2BP3, IGFBP6, IGFL2, IGFL4, IGSF10, IGSF11, IGSF9, IKZF1, IL11, IL16, IL1A, IL1R2, IL1RN, IL23A, IL24, IL6R, IMPDH1, INA, INHBA, INHBB, INSL5, IQCN, IQGAP2, IQGAP3, IRAG2, IRAK2, IRF4, IRX2, IRX3, IRX5, ISM1, ISX, ITGA11, ITGA7, ITGA8, ITGB7, ITGBL1, ITIH5, ITLN1, ITM2A, ITM2C, ITPKA, ITPRID1, JAG2, JAM2, JAML, JCHAIN, JPH1, JPH2, JPH4, KANK2, KAT2A, KAT2B, KCNA1, KCNA3, KCNA5, KCNAB1, KCNB1, KCNE2, KCNG1, KCNG3, KCNH8, KCNIP4, KCNJ14, KCNJ15, KCNK10, KCNK3, KCNK9, KCNMA1, KCNMB1, KCNN3, KCNN4, KCP, KCTD4, KHDRBS2, KIAA0408, KIAA0513, KIAA1549, KIAA1549L, KIF14, KIF18B, KIF20A, KIF26B, KIF5A, KIF5C, KIR2DL4, KIRREL3, KIT, KLB, KLC3, KLF4, KLF9, KLHL17, KLHL31, KLHL34, KLHL35, KLHL6, KLK10, KLK11, KLK12, KLK15, KLK6, KLK7, KLK8, KLRB1, KNG1, KRT1, KRT15, KRT20, KRT23, KRT24, KRT75, KRT80, KRTAP13-2, KRTAP5-1, KY, LAIR2, LAMA1, LANCL3, LARGE2, LAX1, LCN10, LCN12, LCN2, LDB3, LDHD, LDLRAD3, LEAP2, LEF1, LEMD1, LGALS2, LGALS4, LGALS9B, LGALS9C, LGI1, LGI4, LGR5, LGR6, LHFPL7, LIF, LIFR, LILRA4, LILRB5, LIMS2, LMO3, LMOD1, LMTK3, LONRF2, LOXL2, LOXL4, LPAR1, LPO, LRCH2, LRP8, LRRC15, LRRC19, LRRC31, LRRC36, LRRC55, LRRC66, LRRC7, LRRC8E, LRRN2, LRRN4, LRRN4CL, LTC4S, LTK, LUZP2, LVRN, LY6E, LY6G6C, LY6G6D, LY9, LYAR, LYNX1, LYPD6B, LYVE1, LZTS1, MAB21L1, MAB21L2, MACC1, MADCAM1, MAF, MAGEA11, MAGEA2, MAGEA3, MAGEA6, MAL, MALL, MAMDC2, MAOA, MAOB, MAP6, MAP7D2, MAPK10, MAPK15, MAPK4, MAPT, MASP1, MAT1A, MATCAP2, MATN2, MATN3, MB, MC1R, MCEMP1, MCM10, MCOLN2, MDFI, MEGF6, MEI1, MEIS1, MELTF, MEP1A, MEP1B, MET, METTL24, MEX3A, MFAP2, MFAP4, MFAP5, MFSD2B, MIA2, MICAL2, MICU3, MIER3, MLXIPL, MMP1, MMP11, MMP13, MMP28, MMP3, MMP7, MMRN1, MND1, MOB3B, MOBP, MOCS1, MOGAT2, MORC4, MORN5, MPEG1, MPP2, MPP3, MPZ, MRGBP, MRGPRF, MROH6, MS4A1, MS4A12, MS4A2, MS4A4A, MS4A6A, MS4A7, MS4A8, MSH5, MSLN, MSRB3, MST1, MSX1, MSX2, MT1E, MT1F, MT1G, MT1H, MT1M, MT1X, MT2A, MTBP, MTFR2, MTHFD1L, MUC12, MUSK, MUSTN1, MXD1, MXI1, MYADML2, MYBL2, MYBPHL, MYC, MYEOV, MYH11, MYL9, MYLK, MYO1A, MYOC, MYOCD, MYOM1, MYOM3, MYOT, MYPN, MZT1, NAAA, NAALADL1, NACAD, NANOS3, NAP1L2, NAP1L3, NAT1, NAT2, NBEA, NBEAL1, NBPF1, NCAM1, NCF1, NDN, NDRG2, NEBL, NECAB1, NECTIN4, NEFH, NEFL, NEFM, NEGR1, NEK2, NEK5, NEU4, NEURL1B, NEUROG2, NEXMIF, NEXN, NFE2L3, NGB, NGFR, NHERF4, NIBAN1, NKD1, NKD2, NKPD1, NKX2-3, NKX3-2, NLGN1, NLGN4X, NMB, NME1, NME1-NME2, NMU, NOS1, NOTUM, NOVA1, NOX4, NPC1L1, NPM2, NPR1, NPSR1, NPTX1, NPY, NPY1R, NPY2R, NR1H4, NR3C1, NR3C2, NR5A2, NRAP, NRG1, NRG2, NRXN1, NSG2, NTN1, NTNG1, NTRK3, NUF2, NUGGC, NUP62CL, NWD2, NXF2, NXPE1, NXPE4, OASL, ODAM, OGN, OLFM1, OLFM3, OLFML2B, OLR1, OMD, ONECUT2, ONECUT3, OPN3, OR2W3, ORC6, OSBPL3, OSM, OSR1, OTOP2, OTOP3, OTUB2, OTUD7A, OTX1, OVGP1, OXTR, P2RX1, P2RX2, P2RX4, P2RY1, P2RY10, P2RY12, P2RY13, P2RY14, P2RY4, P2RY8, P3H2, P4HA3, PABPC1L, PACC1, PADI2, PAG1, PAH, PALD1, PALM, PALM2AKAP2, PALM3, PAMR1, PAPPA2, PAPSS2, PAQR4, PAQR5, PAQR8, PARM1, PAX5, PAX9, PBLD, PBX4, PCDH10, PCDH20, PCDHB9, PCK1, PCOLCE2, PCP4L1, PCSK2, PCSK5, PCSK9, PDCD2L, PDCD4, PDE1C, PDE2A, PDE3A, PDE5A, PDE6A, PDE7B, PDE9A, PDGFD, PDK4, PDLIM3, PDPN, PDX1, PDZD4, PDZRN4, PEG3, PERM1, PEX26, PF4, PGCKA1, PGGHG, PGM1, PGM5, PGR, PHACTR3, PHGDH, PHGR1, PHLDA1, PHLPP2, PHOX2A, PHOX2B, PI15, PI16, PIANP, PID1, PIERCE1, PIGR, PIGZ, PIK3CG, PIRT, PIWIL1, PKHD1L1, PKIB, PKMYT1, PKNOX2, PKP1, PLA2G10, PLA2G3, PLA2G5, PLAAT2, PLAC8, PLAC9, PLAU, PLCD1, PLCD3, PLCE1, PLCG2, PLCL2, PLD4, PLEKHG4, PLEKHN1, PLEKHS1, PLN, PLP1, PLPP1, PLPP3, PLPP4, PLSCR4, PMAIP1, PMEPA1, PMFBP1, PMP2, PNCK, PNLIPRP2, PNOC, PNPLA3, PODNL1, POLR3G, POP1, POPDC1, POPDC2, POU2AF1, POU5F1B, POU6F2, PPARGC1A, PPAT, PPEF1, PPM1H, PPM1N, PPP1R12B, PPP1R14A, PPP1R14D, PPP1R16B, PPP1R1A, PPP1R3C, PPP2R2B, PPP2R2C, PPP2R3A, PPY, PRDM13, PRDM6, PRELID3A, PRELP, PRIMA1, PRKAA2, PRKACB, PRKAR2B, PRKCB, PRKCG, PRKG2, PROX1, PRPH, PRR7, PRRT1, PRRX1, PRSS22, PRSS33, PRSS36, PSAT1, PSD, PSMC3IP, PSPH, PTCHD1, PTF1A, PTGDR, PTGDR2, PTGER4, PTGS1, PTH1R, PTK7, PTN, PTP4A3, PTPN13, PTPRCAP, PTPRH, PTPRN, PTPRR, PTPRU, PTPRZ1, PTX3, PUS7, PXMP2, PYCR1, PYGM, PYY, QTGAL, RAB27A, RAB36, RAB37, RAD54B, RAD54L, RAET1L, RANBP17, RASD2, RASGEF1C, RASGRP2, RASGRP4, RASL10B, RASSF10, RBFOX3, RBKS, RBM20, RBM24, RBP5, RBPMS2, RCAN2, RCOR2, RCSD1, RDH16, RDH5, RECQL4, REEP2, RELL1, RELL2, RELN, REP15, RERG, RERGL, RETSAT, RFC3, RGL3, RGMA, RGR, RGS13, RGS16, RGS18, RGS2, RGS9, RHBDF2, RHBDL2, RHCG, RHEBL1, RHEX, RHOF, RHOU, RHPN1, RIC3, RILP, RIMKLA, RIMS4, RIPK2, RIPPLY3, RMDN2, RND2, RNF112, RNF150, RNF152, RNF182, RNF183, RNF39, RNF43, RNFT2, ROBO2, ROPN1, RP1, RPGRIP1L, RPL10L, RPL22L1, RPL36A, RPS6KL1, RRM2, RSAD2, RSPO2, RTN1, RUBCNL, RUMY1, RUMY2, RUMY4, RUNDC3B, RXRG, RYR3, S100A11, S100A2, S100B, S100P, SALL2, SALL4, SAPCD2, SAXO5, SBK1, SCARA5, SCD, SCG2, SCGB2A1, SCGN, SCIN, SCML1, SCN11A, SCN2B, SCN3A, SCN3B, SCN4B, SCN7A, SCN9A, SCNN1B, SCNN1G, SCRG1, SCUBE1, SCUBE2, SDCBP2, SEC14L2, SEC14L4, SEC14L5, SECTM1, SELENBP1, SELENOP, SEMA3D, SEMA3E, SEMA3G, SEMA6A, SEMA6D, SERPINA10, SERPINA4, SERPINB5, SERPIND1, SERPINE2, SETBP1, SFRP1, SFRP4, SFTA2, SGCA, SGCE, SGCG, SGK1, SGK2, SH2D1B, SH2D5, SH2D6, SH2D7, SH3BGR, SH3TC2, SHC3, SHE, SHH, SHISA2, SHISAL1, SHROOM4, SIAE, SIGLEC1, SIGLEC11, SIGLEC6, SIGLEC8, SIM2, SIX1, SIX4, SKA3, SLAMF7, SLAMF9, SLC11A1, SLC13A2, SLC13A3, SLC16A9, SLC17A4, SLC17A7, SLC17A8, SLC17A9, SLC1A1, SLC20A1, SLC22A11, SLC22A17, SLC22A23, SLC22A3, SLC22A4, SLC22A5, SLC23A1, SLC23A3, SLC25A20, SLC25A23, SLC25A34, SLC26A2, SLC26A3, SLC27A6, SLC28A3, SLC2A1, SLC2A12, SLC2A13, SLC2A4, SLC2A5, SLC30A10, SLC30A4, SLC35D3, SLC35F1, SLC35G1, SLC36A1, SLC38A4, SLC38A5, SLC39A10, SLC39A5, SLC3A1, SLC41A2, SLC44A4, SLC4A11, SLC4A4, SLC51A, SLC51B, SLC52A1, SLC5A11, SLC5A6, SLC5A7, SLC60A1, SLC6A14, SLC6A19, SLC6A20, SLC6A6, SLC6A9, SLC7A11, SLC7A14, SLC7A5, SLC8A2, SLC9A2, SLC9A3, SLC9A7, SLC9A9, SLCO1B3, SLCO1B3-SLCO1B7, SLCO2A1, SLCO4A1, SLCO4C1, SLCO5A1, SLIT2, SLIT3, SLITRK3, SMIM14, SMOX, SMPD1, SMPDL3A, SMPX, SMTNL2, SMYD1, SNAI1, SNAP91, SNCA, SNCG, SNTB1, SORBS1, SORCS1, SORD, SOWAHA, SOX1, SOX10, SOX14, SOX4, SOX9, SP5, SP6, SPACA3, SPARC, SPARCL1, SPATA12, SPEG, SPHK1, SPIB, SPINDOC, SPINK2, SPINK5, SPMIP4, SPMIP6, SPNS2, SPNS3, SPOCD1, SPOCK3, SPP1, SPPL2A, SPTBN2, SPTBN5, SQLE, SQOR, SRCIN1, SRI, SRMS, SRPX, SRPX2, SSBP2, SST, SSTR2, SSTR5, ST6GALNAC6, ST8SIA1, ST8SIA3, STAB1, STAB2, STAP1, STBD1, STC1, STC2, STK31, STK32B, STMN2, STMN4, STOX2, STRA6, STRIP2, STUM, STX1A, STYK1, SUGCT, SULF1, SULT1A1, SULT1A2, SULT1B1, SULT1C2, SULT2B1, SUSD5, SV2B, SVEP1, SVIL, SVOPL, SYN2, SYNE3, SYNE4, SYNGR1, SYNM, SYNPO, SYNPO2, SYP, SYT4, SYT7, TACR1, TACR2, TACSTD2, TAFA2, TAGLN, TAGLN3, TARP, TAT, TBX10, TBX15, TCEAL2, TCEAL7, TCF21, TCF7, TCL1A, TCN1, TCN2, TDP2, TEAD4, TEDC2, TEF, TENT5B, TENT5C, TESC, TESK2, TESPA1, TEX11, TFAP2A, TFR2, TG, TGFBI, TGIF2, TH, THBS2, THEMIS, THRB, TICRR, TIFAB, TIGD1, TIMP1, TINAG, TINCR, TLCD4, TLL1, TLR10, TLR3, TLR7, TLR9, TLX1, TM4SF19, TM6SF2, TMCC3, TMEFF2, TMEM100, TMEM108, TMEM130, TMEM132A, TMEM151B, TMEM156, TMEM171, TMEM220, TMEM236, TMEM253, TMEM255A, TMEM255B, TMEM273, TMEM35A, TMEM37, TMEM54, TMEM59L, TMEM72, TMEM74B, TMEM82, TMEM97, TMIGD1, TMIGD2, TMOD1, TMPRSS13, TMPRSS3, TMPRSS5, TMT1A, TMTC1, TNFAIP6, TNFRSF12A, TNFRSF13B, TNFRSF17, TNFRSF6B, TNFSF10, TNFSF11, TNFSF9, TNNI3, TNNT1, TNNT2, TNS1, TNS4, TNXB, TOMM34, TOP1MT, TOP2A, TP53INP2, TP73, TPH1, TPM2, TPO, TPSAB1, TPSB2, TPSD1, TPSG1, TPX2, TRAF5, TRANK1, TREM1, TRHDE, TRIB3, TRIM29, TRIM36, TRIM40, TRIM58, TRIM7, TRIM72, TRIM9, TRIP13, TROAP, TRPM6, TRPV3, TSPAN1, TSPAN11, TSPAN7, TSPEAR, TST, TTC22, TTC9, TTLL6, TUB, TUBAL3, TUBB3, TWIST1, TYRO3, TYRP1, UBD, UBE2C, UBE2QL1, UBE2S, UCHL1, UCN2, UCN3, UGDH, UGP2, UGT1A1, UGT1A10, UGT1A5, UGT1A7, UGT1A8, UGT1A9, UGT2A3, UGT2B15, UHRF1, ULBP1, ULBP2, ULBP3, UNC5C, UNC5CL, UNC93A, URAD, USP2, UTP14A, VASH2, VAT1L, VCAN, VEGFD, VILL, VIP, VIPR1, VIPR2, VIT, VPREB3, VSIG2, VSIG4, VSIR, VSNL1, VSTM2A, VWA2, VWA3B, VWA5A, WDR17, WDR62, WDR72, WDR97, WNT11, WNT2, WNT2B, WNT3, WNT7B, WSCD1, WSCD2, WT1, XDH, XKR4, XKRX, XRCC2, ZBTB12, ZBTB16, ZBTB7B, ZBTB7C, ZC3HAV1L, ZG16, ZIC2, ZIC5, ZNF229, ZNF239, ZNF280A, ZNF280C, ZNF469, ZNF471, ZNF536, ZNF575, ZNF671, ZNF692, ZNF695, ZNRF3, ZP3, ZSWIM4, ZZEF1
